Paper: PMC8301195
Source: Rummagene, which extracts columns of genes from supplementary tables. Genes are given as human symbols even where the study used another organism, and not in the table's order.

Column: biology-10-00622.nxml--Primary_Antibodies_Against
Caption: slides were incubated with 20% goat serum for 30 min followed by primary antibodies (**Table 1**)  List of primary antibodiesC5aC3aFHC-reactive proteinNLRP3RAGEThrombinTLR3TLR9
Genes (6): C3 C5 FH NLRP3 TLR3 TLR9
